Paper: PMC7081342
Source: Rummagene, which extracts columns of genes from supplementary tables. Genes are given as human symbols even where the study used another organism, and not in the table's order.

Column: 41467_2020_15193_MOESM5_ESM.xlsx-Supplementary_Data_4-Nearest_Gene
Caption: GWAS on the 1**4**  Supplementary Dataset 4
Genes (577): MCHR1, PURG, CYP1A1, RBM6, WDR43, CRTAC1, GAB2, UBR3, KCTD1, RORA, CELF4, GNPDA2, SLC38A7, NF1, ATP23, JMJD1C, ACMSD, PEPD, OR6B1, ARPP21, HYDIN, THSD7A, ONECUT1, HACE1, TMCO4, CTNND2, TMEM18, RGS17, DIS3, TMTC4, PPP2R2D, CPNE4, HNF1A, KIAA1217, PHKG2, SCN2A, ATXN1, SORCS2, ST8SIA6, LRRTM4, BMAL1, SHISA6, TAFA1, FAM78B, MSANTD1, IMMP2L, AGBL1, MLXIPL, CBX5, PTPRT, SPPL2A, BCAR3, OR8U8, KDM4C, CTTNBP2, HIBADH, ACTN3, PRKCB, UBAP1, WDPCP, TCF20, TNRC6A, GATB, GPC5, FURIN, LARS2, PLCG2, KCTD12, SLC25A13, FAM186B, FTO, BABAM2, SLC16A7, ZNF365, SND1, BEND4, FOXO3, KCND2, SAMHD1, EXOG, SPMIP2, TTLL11, ELAVL4, AKAP10, LIMK2, LRPPRC, SEC16B, TYRO3, STAP2, SOX5, MFSD6, GRID2, SDK1, LMO3, BICD1, GBF1, MBIP, ZNF608, CNPY3, NR2F2, LENG8, NFIX, CBLN1, TENT4B, CCDC12, C17orf58, KCTD8, GPR139, LONRF2, FOXP1, PBX3, ATG10, DHX15, KLB, BUB3, CHD2, TMCC3, DLGAP2, MAP4, HLA-DQB1, SNX32, DSC3, TAS2R38, SH2B3, FIGN, GAP43, FAAH, FRK, SGCZ, DTD1, OR4K17, NGEF, ORC5, WBP1L, PCDH7, UNC13C, UBE2Z, TAFA5, KLHL32, DGKI, ADGRB1, RIMS2, ARB2A, POU2F3, GULP1, TCF4, PDXDC1, RUBCN, RERE, FGF21, DGKB, RYR2, RTN4, RHOBTB1, CASTOR2, CARMIL1, INTS2, KIT, RANBP1, MICALL1, FLT3, NRSN1, SCLT1, PIK3R1, PHF2, NEGR1, MMP16, RIC8B, THSD7B, AFF4, DOCK4, LMOD1, SIRPA, ZC3H11D, GATA4, SIX3, ROBO2, APOE, HPSE2, RFX3, KLHDC8A, GOLGA6C, LINGO2, SDCCAG8, CRTC1, BID, HS3ST2, TRIM56, ARFGEF2, RCN1, PIGS, SMIM19, HNF1B, LRATD2, ASB3, FERMT3, NUP160, OLFM1, NR3C2, EXOC4, PCDH9, NTNG2, ZFP90, KDM3B, CPS1, CDH4, VRK1, CNTN5, LY6H, TBC1D5, COMMD7, DIAPH3, STXBP6, SERGEF, DEPDC5, RXRB, THADA, EPHA3, CASP12, XXYLT1, IGSF9B, NOL4, MROH5, MTMR2, NPC1L1, MGMT, TEF, BAHCC1, ISL1, ERGIC3, CBLN4, ZCCHC2, CDH13, SPATS2L, GADD45G, ABCG2, MYT1L, BCL11B, LINGO1, FAM184B, KCTD16, PTK6, ENTREP2, MSH6, ZMYND11, IP6K3, RETREG3, ADH1B, LDB2, SPTLC3, XKR6, ZNF432, SCMH1, KIRREL3, HDAC9, HIVEP1, HTR3E, KCNJ4, SMC2, FOXK1, HMGB1, TOX, CCDC8, PRIM2, HPD, LFNG, OR14J1, SYT14, CAB39L, BCL11A, PRSS35, CYP2A6, NQO1, SORCS3, NCOA1, NTRK2, IRF2BPL, POU6F2, ADGRL2, DYNC1I2, DRD2, LAMTOR3, ABO, POR, NOX3, SH3RF1, PRKDC, AHR, ZNF345, MACROD2, CCL19, ZBTB38, ZRANB1, STOX2, PCCB, ENSA, OR10A6, SLF1, FIGNL2, TCF7L2, ARAP2, OLIG2, SEMA6D, APOB, RABGAP1L, CDH8, ZNF624, INF2, ETV5, TDRD7, GABRB1, IFT57, TENM2, OR52J3, ZKSCAN5, LONRF1, QKI, OR10G3, ERBB4, PTPRF, CD59, SIK2, HEATR1, GRID1, NUBPL, CERS3, CAMK1D, DMRTA1, PABPC4L, EBAG9, MBD5, TANK, KIF4B, BRINP3, KIAA1328, CHD6, NUP210L, B3GALT1, MNT, TENM4, NTM, HLA-B, TP53INP2, ASIC2, SMARCA2, MAD1L1, NPAS3, SYT10, USP49, CYP26A1, RALGPS1, CCDC171, CD79B, SLC39A8, GRK6, ANK3, GCKR, RND3, AUTS2, MKRN1, CAMTA1, EIF5B, SLC2A13, ROBO1, LEPR, EXD2, PDCD6IP, IRX4, SORCS1, KHDRBS2, INO80, RORB, HCN1, CAPN8, TCF12, USP34, SIM1, GRIK5, UNC5D, RAB3GAP2, CDH22, STPG2, FARS2, YWHAB, SPHKAP, TTC8, PDE4B, VRK2, WNT3, TET2, ADGRB3, ARL17A, EXOC6B, NRGN, CPNE8, LPA, FAT3, EML1, AGAP1, ISG15, RMC1, LRRC4C, LRFN5, CIT, PTBP2, DPY19L1, FRMD4B, RANBP17, ARHGAP15, DCC, CBX1, DLG2, SUGP1, SLC35D3, NUFIP2, PSEN1, WSCD2, ARFGEF1, ANKRD36, PLEKHA5, MAML3, DOCK1, VAMP1, GRIK3, LAMA2, NCAM1, SNX16, VWC2L, RILPL2, SMIM15, STAM2, CADPS, NEK11, NIM1K, C15orf40, KCNT2, BNC2, CADM2, PARP1, DPEP1, RAB11FIP2, NFIA, HTR1B, SYT17, PAX2, SERPINI2, CSMD1, COX7B2, CAST, ARID2, RBFOX1, SLC8A1, KLHL29, CPEB2, MIER3, ZIC1, ZFPM2, AMY1A, EEF1B2, NR5A1, IER5L, STAT6, ADARB1, ZNF521, GPATCH8, INPP4B, FHIT, PRDM16, C11orf87, EYA2, KIAA1143, MVK, ERC2, TRANK1, SPTSSB, GRIA1, IRAK1BP1, MKRN2, DHH, NCEH1, PSD4, METTL15, SCYL2, EMP1, LDLR, FST, H3C7, GLIS3, LNPK, AVPR1A, CUL3, ZC3H4, SECISBP2L, ZNF143, CDH11, MAGI2, PCSK9, ZNF75A, HOXD1, MSH3, SLC4A10, MCM6, KCNJ3, TRMT10C, MRGPRX1, PHACTR4, ELAVL2, EFR3B, TMEM182, RUNX1, NRXN3, DST, ASCC2, BARHL2, ZNF775, LPGAT1, ABHD5, IL1R1, RBM27, SOX6, MSRA, RSRC1, PSAT1, KHDC4, ZIC2, FOXP2, GRM5, RIT2, L3MBTL4, ILDR2, NCOR2, PHF21A, KLF17, F2, MFAP1, CELSR2, CDH20, RIMS1, TET3, CHCHD3, SNTG2, PHACTR1, OR5A2, PDGFRA, MAP2K5, RAI1, SCAPER, PPP3CA, RSPO2, CNTN6, GIPR, DAGLA, MIP, SATB1, GLCCI1, ADCY2, SORL1, ESRRG, NECAB1, BTBD3, PTGER3, HECW2, NLGN1, COX7A2, SNX2, TEX29, DPP6, PRKN, GABRB3, NALF1, LPCAT4, RPL10L, KCNK5, ACSS1, SPATS1, ZPR1, ALPK1
